Source: Rummagene, which extracts columns of genes from supplementary tables. Genes are given as human symbols even where the study used another organism, and not in the table's order.

Genes (10): SERPINE1, MMP3, MMP11, ENO1, CCND1, KDM6B, CHI3L1, MMP1, HIF1A, TNFAIP6
Column: v1.xml-Table_3-Biomarker

Paper: PMC13583914
